Paper: PMC12174339 (part 4 of 4)
Gene lists read by software from the paper's tables and supplementary files (Rummagene). Names were converted to human gene symbols, whatever the organism studied; row order is not kept.

Column: 41467_2025_60857_MOESM4_ESM.xlsx-lumen_p62_proxitome_tetrasomy5-Ensembl_gene_ids
Genes (1194): SNX18 DDX20 CD9 MRPL24 PFKP LBR SYNGR2 SDCBP PDE12 ARHGEF2 NHLRC2 CYB5R3 CHUK SUMF2 DDOST IDE DCTN4 HSPA4L FKBP15 DCBLD2 RPL30 GMPS AIMP1 HNRNPK COPS4 PTPN12 HDHD5 FARSB SCPEP1 MGST1 EIF3K GSR CHD4 GFPT1 PRMT3 YWHAH ACTR1A EIF3G CKAP4 NHSL3 ZFR LRRC47 DYNC1H1 FDFT1 PSMD11 A2M RAB12 PODXL TMED9 EDF1 HNRNPLL TCOF1 TSR1 TXNL1 PRKAG1 TRIP6 ELP1 SLC2A1 SEC24C CCT3 RNMT NOP10 ERRFI1 CTCF PSMD14 USP33 VPS26A EPB41L2 INF2 CYP51A1 RSL1D1 MLKL HDLBP TMEM63B IARS1 SFXN1 IPO7 PRKDC AIMP2 RCN1 CCNY CRKL ADH5 TRIM32 PRPF40A CTSB RHOF ANLN MMS19 MCM7 EPS8L2 ERGIC1 OSBPL3 NOSIP DCK RAB3B ARHGAP29 SNX27 PI4KA CTSZ COX4I1 YTHDF3 HSP90B1 CAPZB NOCT CIAO1 ARFIP1 ANXA6 LLGL2 GNE MRPS14 FUBP1 PKM ATP1A1 EXOC8 DHX29 SND1 CAPRIN1 PSMD2 DOCK5 TRA2B NCOA4 COPE GTSF1 TPP2 WARS1 NAT10 HCFC1 DKC1 SLC16A3 AAAS ATP6V1A UBA1 DSTN ASPH MCM2 GALE HNRNPR EBNA1BP2 UBE2M KCTD3 REEP4 EIF4H FN3KRP RPS7 EDC4 RPTOR ATP6V0A1 ARCN1 ITGA6 GFPT2 ACTN4 CAV2 IDH3A TRAF2 GAR1 FAU LARP4 HGS GPC1 TNFRSF10A NIBAN1 PRKACB PGRMC1 ZNF185 TNIP1 TMEM161A SHTN1 IPO9 PLAA CSNK2A2 CCDC50 HSD17B4 SQSTM1 PTGES3 TNFAIP2 H1-10 TSLIG3B PSMC1 MPZL1 CAST LLGL1 XPO7 PSMC2 HSPA5 SNRNP70 GNAI3 PLOD1 ANO1 FTL SNRPD1 SRI RAB3A MSH2 ROCK1 DNAJA2 PPA1 ESYT1 EIF3L MRPS2 ARF4 RPIA SUGT1 SERPINB1 FXR2 SLC29A1 FLNA CALD1 TBC1D2 CUL2 PARP1 ATAD3A EIF3B MRPL15 UBA6 SRPRA DDB2 MRPL44 HADHB MCM3 SLC12A7 VPS18 CLPTM1 VAPA ARHGAP1 G3BP2 PRKAA1 LIMA1 MAP1S DPYSL2 SARS1 NOB1 HNRNPD RUVBL2 PPIB PSMD5 GCLM TUFM RANBP1 ELOVL5 BIRC6 IDH1 TBL2 UPF1 RPL29 STX7 NUP160 GABARAPL2 WDR6 KHDRBS1 RUVBL1 ACAT1 TSN ESPN ITGAV RAC3 STT3A METAP1 TRAF6 SERBP1 RAB3GAP1 GTPBP4 TXNRD1 PALLD ARPC3 ROCK2 ACSL3 ABCC4 MRPL43 OAS3 DNAJC3 CALCOCO2 BZW2 TBC1D9B EIF4G1 CPT1A CNP NFKB2 TPT1 CCT8 SRP72 PALS2 LPCAT1 SPCS2 YWHAB GBE1 GANAB CS TRIM47 RPS19 RAC1 PPP6C RAB13 ERBIN TM9SF3 RHEB MAN1B1 LONP1 PPM1G RPL22L1 PRKCI BPNT1 CTNNB1 OCIAD1 BUB3 CD151 DLAT DSG2 FERMT1 TAGLN2 ADSS2 CSNK1G2 S100A4 DAGLB VCL ITGB4 IGF2R NOP56 SLC4A7 MRPS16 TM9SF2 SLC25A3 RAB18 DCUN1D3 NT5DC1 RPS15 RAP2B GNPAT GLRX3 AGPS PACSIN2 RHOG GSTK1 PREP PEX11B PSMD13 PSMD8 XPO1 MAGT1 CNOT1 TBC1D17 DHX32 RHOBTB3 TRIM25 ISG15 PYCR1 CCND1 NCAPH KRT18 AHNAK2 PDCD6 ABCF2 APOB FLII CISD2 HNRNPAB NUMA1 CMBL MID1 SMC4 PRPS2 GPRIN1 EDC3 RPL31 MYO1D NUP93 CAMK2D MCM6 CDK1 RAB8A AP1B1 RAP1B PBK YTHDF2 NUP155 ABCF3 RAB35 MFN2 PIP4K2A DNAJC7 FAM91A1 PCM1 LANCL2 SORD RTRAF AKAP11 DBN1 NSDHL SERPINB9 UBE2O BAG2 EIF5 PSMB2 PSMD10 RFTN1 ARHGAP18 PAFAH1B1 CALR SFPQ NMD3 UQCRC1 GEMIN4 PITPNA PDE8A GNL3 SRM DDX18 TOR1AIP2 GEMIN5 UBE2N HSPD1 OAT ZDHHC13 UGDH KARS1 HERC1 TNPO3 CLCN7 LETMD1 ATP1B1 DNAJC2 CCT4 CD63 TRIOBP SCARB1 PDLIM4 PSMB6 PSMC3 OXSR1 EIF4G2 VDAC1 RPL10 FARP1 SCRIB PRDX5 SEC31A PDIA6 ESD THRAP3 TRIM21 TCF25 ACOT8 EIF3D STK11IP DNAJC13 S100A14 TTC7B ACOT11 CIAPIN1 SCAMP1 TXLNG MAP2K2 TRIM4 GSTP1 PSMD1 SUPT16H KYAT3 RRAS2 AIFM1 TRIM65 HSD17B11 PURA SMS COPG1 CLINT1 USP5 NHP2 ECPAS DNAJB1 GLG1 PYCR3 SLC30A1 ANKFY1 RFC4 CUL1 FASN ENDOD1 IKBKG VPS28 BLMH TES VPS29 UTRN RAC2 PEBP1 SEC22B GAPVD1 BAIAP2L1 FBXO2 QARS1 GNA13 GLUL ATP5MG PIP4P1 CSDE1 KIDINS220 AP2S1 FDPS S100A11 SEC23A SLC25A6 SAMHD1 LRRC59 ERGIC3 SCD EIF3H YBX1 SERPINH1 VASP GLB1 PSME1 ACO2 MAP1B XRN2 TTC1 TSLIG3A UBE3A ATP6AP2 CLTA DDX17 DDX23 RPN2 COG3 SDC4 LAP3 BECN1 RPS20 BKGD TELO2 ARIH1 CUL3 HNRNPF MRPL3 NCAPD2 HEXIM1 ZDHHC5 YWHAQ CSE1L PSMA3 HNRNPUL1 BASP1 RECQL RAB8B PIP4K2C NAGK GSK3B SLC6A6 UGCG IMMT ATP13A1 CYB5B GPHN LGALS1 EWSR1 TAX1BP1 DNMT1 XPO5 ADAM9 HMGA1 CNN2 GPX8 RAP2C SLC1A5 KPNA2 WDR82 LDLR AFG3L2 ATP1B3 TXNDC5 RNPS1 USP7 ERMP1 KHSRP FKBP4 LSR KPNB1 GAN PSME2 TK1 PDIA3 KLC2 SNX9 CTNND1 PRDX3 EHBP1L1 GLO1 CSTB ELP3 CARS1 RAB3D PEF1 TTLL12 RAB21 AGPAT5 GYS1 SSRP1 PFKL HSPH1 FUS OGA RPN1 SPINT1 ARHGDIA GPC4 KIF11 HIP1R TIMM44 FEN1 MAPRE1 GNA11 SCFD1 NSFL1C PYGL GIPC1 COG5 RAB7A TRIM28 DCXR NCKAP1 NQO1 COPA LSS PFN2 SLC20A2 NSUN5 EPS8 DHX15 PCCA VTA1 SNX17 MAP7D1 GNAQ EHD4 RAP1A DHCR7 SEPTIN10 PSMA4 PKP3 COPB1 MAGI1 PGP HM13 NT5E TBCB RFC2 NUCLEOLIN EIF2S2 PRDX6 EIF2AK2 RPL12 ATP5F1C HP1BP3 MAN1A1 SH3BP4 NDRG1 BLVRB GRB2 BAG3 PRKAR1B CTNNAL1 GAA SEPTIN9 POLR2B CALU ILF2 FDXR ATIC ACP1 PFKM VCPIP1 MYO6 NFKB1 APIP DDX54 RPLP0 FKBP5 EIF3I SBDS AIFM2 MRPS18A OLA1 MARS1 TARS1 HUWE1 LRCH3 AP3M1 ITM2C PPP1CB SPTLC1 MRPS5 NEK9 PSMD3 OTUB1 PRKCD NRDC CDC27 S100A16 P4HA2 STAT1 LDAF1 AXL PCCB VBP1 PLPP2 RPS13 MCM4 ZC3H4 TMEM43 NUDCD1 GARS1 ADAM15 MDH2 PSMB7 ERGIC2 SLC30A7 ABHD10 PSMC6 PSMA5 PDP1 MALT1 EHD1 PLXNB2 ST13 NUDT21 STAT3 PKP2 CUL4B EXOC5 MPRIP RRM1 EIF6 IST1 GCN1 DYNC1LI1 RPS26 TPI1 SRRT SLC20A1 OPA1 UBE3C PSMD12 GPS1 GDI1 TMEM33 PAIP1 UCHL5 PCBP1 APMAP BLVRA ACOT7 VPS35 TPD52L2 NIPSNAP1 GOLGB1 EIF5B STEAP2 PC TLCD1 CARM1 AKAP12 NMT1 MAP2K1 PTPN1 PLCB3 PPID CCDC6 SPTLC2 STXBP2 PSMD7 RAP1GDS1 FAT1 OPTN PIGT CORO1B FXR1 ACVR1 C1orf35 FSCN1 MARCKSL1 SHMT1 CCT5 DHX9 PPP1R13L CAPZA1 EEF1G HSPA4 GNAI1 STXBP3 MTHFD1L XRCC6 STRAP PRKAR1A EPB41L5 PELO RAN TRIP13 KPNA3 SYNCRIP LARS1 RAB5A CCT7 CCPG1 IQGAP1 RPS29 CYC1 MCCC1 NTSR1 MAGEB2 TCP1 DDX6 MYO1B SLC7A11 PLK1 CDC50A USP19 AP1G1 DOCK9 RAB1B DDB1 PRPF19 HSPA12A ATP5PB ACSL4 GNB2 DERA AP3D1 UBR2 RAB6B RTN4 AMPD2 RPS12 PSMC5 PDCD6IP EPB41 TBC1D15 HSPA9 NACA KIAA1671 UMPS GDI2 UQCRC2 INSR ARL1 PHGDH UPF2 RCC1 HERC2 KEAP1 TYMS TCERG1 ARF6 CCT2 NHERF2 DDX1 RBM25 ATG7 HECTD1 DNM1L NPEPPS CD2AP NCLN EEF1A2 CUL5 NSUN2 ATP2C1 TRIM72 NONO ATP5F1B SNX2 DHX30 MARCKS PDXK MSN ZYX PATJ APEH ETF1 THOC2 CHORDC1 VAT1 RPS5 DAD1 PGLS CEP55 BZW1 UGP2 SLC35B2 ASNS PIGK TRAF7 ALDH18A1 KANK2 DNMBP PFDN4 MTHFD2 PES1 SNX6 RIN1 PGAM5 SLC7A1 GTF3C3 METAP2 MPP7 SEC24A CANX CD44 TNFRSF10B SH2D4A SNRPD3 MET DCTN2 TRAP1 EML4 PRDX4 G6PD PSAT1 PTPN23 CPD STT3B AFDN SLC38A5 SLC39A10 M6PR S100A6 SERPINB5 RPL38 PTPRA TPP1 NOTCH1 SPRY4 RETSAT PDAP1 CLIC4 ACLY LMAN2 ILK PARP4 NAMPT COX17 ESYT2 TNIK HAT1 TRA2A RARS1 STUB1 DBNL PTPN11 SLC25A1 NUB1 PRMT5 PTK7 P4HB N4BP1 DCTPP1 RAB25 MTHFD1 UNC45A MFF WDR48 CACYBP GNPDA1 LPP SMG1 HCCS SRPRB ATXN2L TBC1D10B NPC1 ELAVL1 PDLIM7 ASMTL PLCD1 SPTAN1 STIP1 RPS27L TFG ADAM10 PCMT1 EPRS1 AIP FARP2 SNAP23 DPM1 ACOX1 NT5C2 LGALS8 HNRNPM ANKS1A OSBP APP TRIP12 APRT RNPEP LYPLA2 VPS13C SEPTIN2 EIF2S1 TSG101 SKP1 ATP2B4 NPTN DNAJC5 EBP ADSL LYAR TALDO1 LMAN1 NME1 TOMM34 ACTR2 AARS1 RO60 GPAA1 WDR1 DHCR24 TMED10 MYADM ARHGEF1 MLEC MAP4 VPS16 SUB1 USP14 CAPN2 PDHB CALCOCO1 TRIP10 GET3 CYFIP2 EIF2A OSMR LMAN2L ARFIP2 EIF3E BAIAP2 PAPSS1 EIF4E2 DDX5 NCAPG UQCR10 SPCS3 SORL1 IRS2 NCKIPSD TNPO1 VANGL1 PAPSS2 OGFR PDCD5 BCAP31 PITPNB IKBKB VAMP7 COG4 ABCE1 NARS1 SLC38A2 AHSA1 CTU1 HMGB2 GBF1 PRDX2 GPRC5A PGRMC2 MVP CASK USO1 NRBP1 EPB41L1 MTDH PSMD6 UBR4 SMC2 PPAT AP2M1 RB1CC1 PIK3R4 TMEM165 FH PAICS CSK DNAJC10 RDX GDA RANGAP1 PLD2 TMX1 TMEM87A EHHADH FTH1 ASS1 NUDC XRCC5 SLTM RAB10 NUDT5 HNRNPA0 EPCAM ADO PPP5C KIFBP MCM5 TNPO2 DIAPH1 LRRC1 HNRNPA3 TEX264 COPS2 YARS1 NAP1L1 ISOC2 CTTN SEC23IP GDF15 TJP2 GAK MAT2B RAD23A CDK4 ECE1 SLC38A1 SRP68 DIS3 PDIA5 BCLAF1 SRRM1 PGD SLC5A6 UBA5 DERL1 DDX46 UQCRFS1 KDELR1 MYG1 GOT1 MELTF RAB3GAP2 TMPO ACO1 SEC11A ITPRID2 KRAS USP10 PRPF38A RAD23B SNX1 THOP1 RIGI ATXN10 PLCD3 CDC37 ATL3 TBCD EIF3A PPME1 S100A10 ISYNA1 MDH1 HPRT1 USP8 PDIA4 CKAP5 CHPF ARL8B SLC35F2 SLC25A11 RPL24 ATG9A PBXIP1 TPM3 MRPS22 PIK3C3 RAB14 FAS MRPL16 RFC5 PLD3 GSTO1 EPHX1 PLCG2 RELA HADHA RPL36 EIF4B USP15 ARL6IP4 PDLIM5 DARS1 SLC25A24 AGL OGT YWHAG PSMG2 DEK

Column: 41467_2025_60857_MOESM5_ESM.xlsx-p62_interactors_BafA1-HGNC_gene_name; 41467_2025_60857_MOESM5_ESM.xlsx-p62_interactors_DMSO-HGNC_gene_name
Genes (1212): ATXN2L ANXA2 PHF12 PKP2 NDUFS4 RAB8A SRCAP ASH1L RFC1 CDSN SEMG2 PSIP1 RPS29 RANBP2 TAB2 CSTA PSMA1 TADA2A LMNB1 MPHOSPH10 ELAVL1 SP3 DDX52 WDR43 UTP18 CAD PPIG DARS1 ANXA1 RAB10 RBM17 SPINT2 HNRNPC UHRF1 NDUFA6 RP9 KRR1 PRR36 CLIC1 MRPL53 SRRM1 IGF2BP2 PELO SYNCRIP KHDRBS1 MNT SURF6 VCP JMJD1C ARID1A LIG3 OAT RPL13A SFXN1 PFKM FAU RRP1B RUVBL1 RPS27A PPP1R9B NOL7 RER1 RRS1 MED15 POLDIP3 EIF4ENIF1 EIF5B SF3B1 DNAJC9 H1-10 PHF5A DHCR7 PGAM5 CKAP5 DECR1 NOP16 SNRNP200 HNRNPH1 NDUFS3 PDS5A SNRPD3 LLPH OGT DDOST RPS5 DYNLL1 ZZZ3 TCP1 RPL12 RPF1 PSMC5 HOXB8 USP39 EBNA1BP2 RACK1 KIF2A MTA1 H1-4 TMPO PUF60 HMGN2 BAZ2A RBM19 XRCC5 RPS15A MAZ HNRNPR IDH3B AATF SART1 PBK HNRNPK HMGA2 YBX1 HMGN4 UNC45A KIF20A PRPF38B TEAD1 ALYREF MT-ATP8 ASNS CKAP2 EEF1A1 RSF1 DHCR24 RPS2 EZR DNAJB6 TMEM33 NOB1 BCLAF1 CKAP4 ZNF787 SEC61B SPATS2L GTF2I LEMD2 GNAI2 SSR3 MRPS9 MBIP CCT3 CCDC59 RRP15 SLIRP ORC5 PCYT1A SBSN HNRNPA1 H1-0 RPL32 ESRRA CBFB PALLD YWHAZ JUND MRPL30 PDS5B CDK2AP1 SIN3B LDHB SAP18 GAPDH MEF2D BOP1 ABCA13 DNAJB1 MYBBP1A DDX47 WDR74 RPL35A PDLIM5 PRDM10 ENO1 AMY1A VARS1 SEC22B ACIN1 KDM5A MYH9 POLR2A FXR1 H2BC21 RPS27L SETD1A RPL34 NAT10 USP36 STOML2 SGPL1 KLF16 ATF7IP HNRNPUL1 BCAP31 LBR AGK SRSF6 ZBTB7A S100A9 TCF20 PTBP1 JCHAIN ANLN H3C1 KPNB1 RPS10 NFIC SNRPD1 ZC2HC1A RPS13 HMGA1 SIN3A SNRPA1 UTP14A ATP5PD UTP3 RPL14 RPS14 KIF23 YY2 DDX10 CSNK1A1 NACC1 RPL38 WIPF2 AQR SF3B6 FOSL1 ATAT1 PTGES3 DSC1 CMAS NOL10 RAD23B WDR18 USF1 C5orf24 ZNF773 PNN APRT S100A8 TRIM25 MRPL15 HSPA8 NDUFS6 EMG1 SMC3 WDR5 PAICS TAF4B RSL1D1 ACTA1 RBM12B ITPRID2 PCLAF RAPH1 SRP9 NDUFS2 NFIA UHRF2 KRT6B SORD RPL5 LARP4B RPS8 MRPL28 TMA7 NOP2 PA2G4 TECR VPS72 RPL23 ZMYM4 MAFK FLNB HNRNPM SNRPN TP53BP1 EEF1G PRRC2C DTX3L CCT6A SLC25A1 VAPA CEBPZ NUP153 BUD31 PARP4 MRPL13 HNRNPD KPRP HNRNPA3 AURKB ASH2L KDM1A RPA2 HMGB2 BPTF RNF2 MAP4 MYL12A CETN2 TGM2 DDX54 TFAM AFG3L2 CISD2 TUBB S100A4 SEPTIN7 KDM4B PFN1 NKRF CBX1 TUBA1B IMPDH2 TRA2B CPOX SRSF2 LUC7L3 DDB2 POGZ ATP5F1B NUP35 WDR75 GAR1 RAD21 NFYC POLR1G CHTOP BLMH SNW1 SERBP1 ELF1 SP1 CENPV NCOR2 ATP5F1A ABCF2 MFAP1 BRIX1 ACTG1 NTPCR EIF3B ZKSCAN1 TBK1 L3MBTL3 RBM14 RPS11 NDUFS1 RPS18 H4C1 NPM3 NDUFA5 MIDEAS ATP5MK CTNND1 TBL3 SON RRBP1 SLX9 ABLIM1 JUNB MRPL4 TFAP4 CNP PPIA PFKL SMARCA1 EPRS1 TASOR2 SMC4 ORC2 PARP1 SF3B4 NUMA1 CUL4A COXFA4 NIPSNAP2 RPL17 MYL6 RB1 RPL15 ATRX INTS12 GCN1 BRD1 NOP10 SNRNP40 LMNA MRPL48 VDAC1 PHC2 KIFC1 MRPL58 IMP3 HP1BP3 RPS3 FOXK1 MTUS1 SMARCA2 RRP7A EIF6 PRPF8 POU2F1 NGDN RIF1 DDX18 PYCR1 FLNA SMU1 EPPK1 ARF4 TK1 NBR1 ZC3H11A DBT TRIB1 SNRPG DNAJA1 RPL35 RPL37A RBM15 GNB2 MRPL10 MVP SHMT2 LMNB2 CHERP GATAD2A KEAP1 MAX TPX2 FABP5 PHF20L1 SAFB ZNF280D XRCC1 NSD2 CCT2 AGPAT5 MACROH2A2 ZNF217 MRPL38 RBPJ RPS28 MYH10 SLAIN2 RPLP2 TUBB3 RPLP1 EIF3A SNRPE EHMT2 DNMT1 CAT HOXB4 RPS20 CBX3 ALDH1A3 HDAC2 H3C15 TRIP12 ATP5MG TRIM28 ZNF24 EMSY EZH2 RPL29 GPC1 CFL1 ARID1B RPS7 DDX23 HNRNPA0 SLC25A4 RPL13 TMA16 MTPAP HSP90B1 MRPL43 NOC3L SLC25A22 DSP PHF6 NFAT5 RBM33 KRI1 H2AC18 IST1 SQSTM1 EFTUD2 RPA1 RUNX1 DR1 SLC7A5 SLC25A10 ATXN2 RCL1 CASP14 DDX46 DDX56 TMEM201 HNRNPAB RPL36 LAD1 PNPLA6 PROSER1 MAP2 UBTF SRSF1 STAT1 SS18 EIF2AK2 HSPB1 ITPR3 LAS1L RAVER1 SAMD1 MDC1 SUCLG1 TJP1 DEK IQGAP1 KMT2A NOP14 EEF1D RBMX PRPF40A PHF21A BAG3 GRN WASL ZNF148 GLUD1 WIPF3 FASN PCNA EWSR1 NOP56 SNRPF GPC4 RPL7L1 EVPL HCFC1 GIPC1 SUN1 PLEC SF3B2 RPN2 PRKDC ITGA3 DDB1 PCBP2 ZBTB20 MTA2 NTHL1 BSG NPM1 TCF25 PRPF6 KPLCE NOL6 CDC27 PRPF38A MRPL16 RPS17 RBM39 MAGEB2 NUSAP1 PSMB1 SERPINH1 PHIP HNRNPH3 MRPS18A TOR1AIP1 HLA-C FOXK2 IGF2BP3 RPL18A HMGN3 ORC3 NUCLEOLIN MAK16 EPHA2 U2AF2 SPTY2D1 RFC3 SSR4 VCAN RRP12 YBX3 EIF2S3 NDUFA13 SARNP MRPL1 SAMHD1 PDCD11 UTP15 SRSF9 IMP4 ZHX2 NHP2 IK U2AF1 ZNF629 MSH6 DNAJB11 DSG1 PAK1IP1 LRRC59 RPL7A PEX11B PSMB5 PARP2 ALDH18A1 H2AZ2 ACOT9 ASPH WDR36 PHB1 HEATR1 ATP5F1C GFPT1 TCOF1 ILF3 ZMYM3 DKC1 DPY30 DIDO1 PFKP KPNA2 AFG2B FUS SF3A3 MORF4L1 UQCRQ CALM2 DPF2 RPS24 PABPC1 ZKSCAN8 POLR2B ERCC6L NFATC2 MYO1D WDR46 MRPL18 MAPT SMARCA5 ITGB4 PINX1 PNO1 GLIPR2 MSH3 RPF2 FAM133B NSUN5 CTTN MPRIP EIF5A MPHOSPH8 CAPRIN1 KAT7 DHX30 VDAC3 TERF2IP GRHL2 EIF4A1 NOLC1 DDX5 PSRC1 CCAR2 IMMT TPM3 NIPBL ARL6IP4 LDHA RPL22 RPN1 APOBEC3C TUFM PTMA GLYR1 XAB2 GFPT2 NDUFB4 WIZ SMARCA4 DNAJA3 CISD3 PML SMC2 NACC2 EHF ATP5ME GLG1 GNL3 FAT1 PRPF19 RPS27 MRPL47 CTCF ATP5PO SMCHD1 RPL31 FCF1 UQCRC2 CBX8 THRAP3 STAU1 RRP36 BAP1 WDR12 DLGAP5 SPTAN1 VAT1 ASXL1 TEX10 MRPL37 SPRR1B TTF2 TANC1 MYO6 ELP3 H2BC15 TAF15 CTSZ URB2 TRA2A TROAP PSMB2 MAP7 CAMK2D RPS25 VRK1 HDAC1 ACSL5 MRPL21 DDX24 TBL1XR1 SNU13 SUB1 SMARCD2 DDX21 ALDOA RFC5 SCD SLC35E1 HSD17B4 UTP4 POLR2H MUC5B SLC25A5 ATF1 RRP1 CSTB TUBB4A MBD3 MRTO4 TERF2 GATAD1 RPS19BP1 NOP58 PHLDB1 TMCO1 NIFK RPS16 H3-7 CNN2 TUBB4B CYC1 MAGOHB RXRB RBM25 ERLIN1 MTREX THOC2 BOD1L1 C1orf116 NDUFA10 MRPL50 NSD3 PRKAR1A TCF7L2 GAS2L3 GNL2 CCDC137 BYSL LGALS7 DNAJA2 NQO1 RPL24 DDX1 UTP20 RPS6 KANSL3 LYAR SRRM2 UTP11 PKP3 ANKRD17 SFN AK8 RCC2 RRP9 NOC2L ACTL6A ADAR BMS1 HNRNPF DCD TPP1 SF3B3 ARG1 NDUFA7 CHTF8 HSPD1 SRSF3 RBBP7 SNRPD2 RPS4X DHX9 HMGN1 MKI67 RPS23 BCL7C NOC4L RPL9 TUBB8 PSMC1 CCDC86 TXN SYNE2 RCN2 SEPTIN9 KIF22 MTHFD1 SMARCB1 TARDBP RPL36A CTDSPL2 ABCE1 LRWD1 CHD2 SNRNP27 ERF FAF2 HSPA5 RFC2 IARS1 ILF2 HNRNPA2B1 CPT1A MTNAP1 TPT1 RPS19 ARGLU1 PPIB VEZF1 RPL19 MRPL3 MACROH2A1 H3-3B RACGAP1 NDUFS5 MRPL44 OSBPL8 MLF2 C6orf132 NSA2 EED RBM8A ATP2A2 ATP5PB MAFG RALY ESF1 SETDB1 IDH2 CD44 MRPL46 MRPL9 RBBP4 ESYT2 RPL30 MYO1C SLC2A1 SRSF5 EHMT1 RAI14 CHAF1A HMGB3 ATAD3A RPS9 PRDX1 ACADM CHD1L MBD2 NUDT21 NME1-NME2 PCBP1 ERH MECP2 COL1A1 RNGTT NFRKB SEC61A1 HADHA DPM1 ABCD3 CKAP2L IGLL5 RBM34 S100A6 CREB1 COX6A1 HADHB MMP3 HSP90AA1 SLC39A7 ZNF691 NIP7 DNMT3A THYN1 MAGED1 ZNF146 CHD8 NIPSNAP1 COPB1 BAZ1B TTN CPSF7 HSP90AB1 COL1A2 FBL URB1 HSPA1B ETFA IDH1 ATP1A1 RPLP0 VDAC2 SF1 SOX4 PES1 BANF1 CALD1 RPL23A CCT5 ACTB DDX17 HMGB1 CDC5L RPS3A CBX5 SLFN5 EMD ZNF280C LGALS1 RPL10 AHCTF1 PPM1D EHD4 PRDX2 PBX2 ATP5MF-PTCD1 UBN2 METAP1 COIL ATAD2 FXR2 SERPINB12 CHMP2B NDUFB10 CXXC1 SF3A1 DNTTIP2 BUB3 CHD1 RPS12 MRPL24 WDR3 PSMA7 SFSWAP MRPS12 ALDH3A2 H1-2 NDUFA9 LYZ CDCA7L TADA3 C19orf47 NCBP2AS2 RO60 MRPL14 CHCHD3 PHGDH NSUN4 CALML5 RPL18 MARK2 SH3PXD2B VPS4A RPL4 GART ELOC LIN54 ZNF512B LUC7L2 PSMC4 RUVBL2 SRSF10 TAF4 RSRC2 PHLDB2 BAG6 EIF2S2 RPL22L1 MRPL49 TNRC18 SKP1 TGM3 SF3B5 RPA3 LRPPRC SEMG1 SLC25A6 PPP1CA YEATS2 RPL7 EIF4A3 AFG2A EGFL7 CHD4 ADNP OCIAD2 RPL11 TFCP2 RCC1 SAP130 PPAN-P2RY11 MAFF PKM SUN2 ORC1 MICALL2 TMEM160 CHAMP1 STT3A SLC16A1 TPI1 NAV1 CMSS1 SMARCC2 GATAD2B PARP9 TOP2A TRIM21 CPSF6 DHX15 RPL10A MRPL32 RPL26 RPS26 SNRPB2 SRPRA SMARCC1 CEP131 H2AC6 CANX NFIX EP400 CTSA PYCR2 TANC2 SLC25A11 ADNP2 WDR82 MCM7 TUBA1C SRSF7 CDK1 RNPS1 HSPA9 POLR1E GSTP1 PELP1 BAG2 JUP CWC25 XRN2 MATR3 PUM3 CAVIN1 SLTM EEF2 SMC1A SLC25A3 CCT4 ARHGEF2 GTSE1 CIRBP KDM2A SUZ12 SSRP1 RPTOR CCT8 MBD1 SF3A2 PSMD3 TAX1BP1 ACSL4 SRSF11 EIF2S1 PSMD2 CTSB C19orf53 CHAF1B FTSJ3 PPP2R1A RBM27 PKP1 XRCC6 SRP14 CLTC TOP2B HMGN5 RPL27 SMARCE1 DCAF13 CSRP2 AHNAK HNRNPU KAT2A CEBPB DDX3X MYO1B RBBP5 SNRNP70 POLR1C LIMA1 PNKP NOL11 COPA CSE1L H2AX PPL DDX27 DHX37 STT3B THAP11 NFATC1 IMPDH1 ELF2 TOP1 ZNF664 RAN HLTF MRPL22 U2SURP RPL28 XPC ZNF384 NCOA4 HDGF NONO FOXC1 DDX39A SUPT16H PROSER2 RPL8 MEAF6 CCT7 MCM4 NR2F1 DSG2 GDF15 TNIP1 RBM28 UBP1 RPL21 CENPB DYNC1H1 RFC4 ZNF618 PLIN4 YY1 SFPQ FEN1 HNRNPL RPL3 KIF4A APOBEC3F ACSL3 ZNF638 CCSER2 PHB2 DOCK7 SPTBN1 ZNF512 RPL6 RPL27A HNRNPH2 UTP6 KRT18 HSD17B12 CLPX GTPBP4 MTCH2 BAZ1A

Column: 41467_2025_60857_MOESM5_ESM.xlsx-p62_interactors_BafA1-Ensembl_gene_ids; 41467_2025_60857_MOESM5_ESM.xlsx-p62_interactors_DMSO-Ensembl_gene_ids
Genes (981): RRP12 XRCC5 FTSJ3 DHX15 HSPA9 ATP5ME PELO PKP3 NOL6 CAPRIN1 RUNX1 PHB2 SCD RPS23 SS18 UHRF1 TECR KAT2A RPL31 ESYT2 RPS7 BUB3 SNRPD1 STT3A MIDEAS AATF SF3B2 COPA NIPSNAP2 MRPL16 TPT1 PHF6 TANC2 DDX54 CXXC1 FABP5 SMC2 MRPL32 NIFK RPL27A ATP5F1A LLPH CBX3 PROSER1 RPL5 RRP9 UTP6 MACROH2A2 ANXA2 RPN1 TADA2A RPS13 CHERP HNRNPAB CPOX TRA2A CHD1L WIZ CTSB DPY19L1 UTP15 DDX17 CPSF7 DCAF13 NKRF RPL27 NSUN5 HLTF CDC5L UNC45A KAT14 STAT1 HADHB TADA3 MRPL37 RPF1 RPS19 NPM1 S100A8 GTSE1 DNAJA1 ZNF512 SRP9 EPHA2 TNRC18 NFAT5 SLX9 RPS19BP1 RPL35A MCM4 POLR1C PARP1 SERBP1 TCOF1 SMARCE1 MRPL22 RUVBL2 PML HNRNPM NDUFS2 SEC61B EIF6 INTS12 RB1 RBM17 LIMA1 DNMT3A AHNAK SLC25A11 PRKDC MVP EPRS1 KMT2A DPM1 ACSL4 SGPL1 NONO LYAR NOC3L NOL10 GATAD1 EMSY FASN MRPS18A TOP2A RFC3 EHD4 CSRP2 NDUFS4 PHB1 FOXK2 SF1 MAP2 IDH2 RPL21 CCAR2 RPL13 SIN3A SRSF6 LRRC59 EFTUD2 AK8 CASP14 MRPL30 ZNF384 RBM19 VEZF1 PSMD3 MEAF6 SUN1 MKI67 SORD CEBPB TFAP4 GLG1 DHCR7 TPM3 RNF2 FEN1 RNGTT ASPH ERH POGZ SAMD1 PHF5A TCP1 TUFM RPS5 CAD WASL PHF20L1 IMMT SLAIN2 SMARCA1 SNRPG HNRNPK LIN54 TMEM201 MRPL38 KIF2A RBM15 TUBB4A PELP1 SEC22B SSR4 PDS5A TP53BP1 ITGA3 CNN2 ASH1L ILF2 DPY30 RPN2 RFC1 TBK1 CLPX DDX56 RAI14 MRPL4 MTA2 RPS27L ZBTB7A MRPL15 RPS14 RPA3 HMGA2 RPTOR RPL4 RRS1 PRDX2 CCT4 RPL38 STOML2 JCHAIN NDUFS1 MYH10 VDAC3 CCDC137 SEMG1 NUP153 WIPF2 RPA1 MAP7 MRPL46 SNRPA1 SEPTIN9 RPL7 GRHL2 TAX1BP1 PRPF6 KIF20A ATP5PB IARS1 NOC4L LYZ RBBP5 RSL1D1 SF3A3 NFIC SNRNP27 EGFL7 SRCAP ORC3 ATF7IP ALDH18A1 ACIN1 RBBP7 EIF3A SNU13 SPATS2L DKC1 ZNF773 NACC1 BANF1 CHTOP RBM33 COXFA4 ORC1 ACOT9 GPC4 SMU1 CHTF8 DBT RPL36 NSD2 MRPL13 ACSL3 URB2 WDR5 IMPDH1 SRSF9 USP39 RPS8 AQR RP9 GPC1 PNPLA6 PTBP1 RPL14 FAU THRAP3 CKAP2L SLC25A6 MAFG PHLDB2 COL1A2 HNRNPA0 ZNF217 TEX10 CTSZ VDAC1 WDR18 CNP AFG2B NIP7 RPL34 HP1BP3 TXN RPL18 FLNA TGM3 DDX5 SNW1 SMARCC1 MRPL24 NUSAP1 RPS24 SH3PXD2B CCT3 DEK ERLIN1 ATXN2 VRK1 ELP3 SART1 SLC7A5 MRPL53 JUNB HNRNPH2 SF3B4 CSE1L CTNND1 IDH1 POLDIP3 CUL4A SMARCA5 RALY MTCH2 ARID1A CTTN RPL29 RPL18A WDR12 RPL37A ETFA BPTF BCAP31 BMS1 MLF2 S100A6 RACGAP1 VDAC2 PALLD HDAC2 IMP4 UBP1 EBNA1BP2 PROSER2 PRR36 MTNAP1 RPL22 LDHB XRCC1 PRPF38B IMPDH2 NGDN CBFB ADNP NTHL1 EEF1G RFC5 DDX46 RRP1 SF3A2 TASOR2 MARK2 VPS72 DNAJB1 CD44 SMCHD1 RFC4 BUD31 RBM12B CBX1 EHF GLYR1 PDLIM5 TMEM160 GIPC1 RPL23A ACTG1 PDS5B SEPTIN2 SFSWAP DHX37 MYO1B SON CWC25 CREB1 HNRNPR EHMT1 S100A4 NOL11 SMARCA2 PRPF38A ZNF638 HDGF BAG3 NIPBL GCN1 HMGB1 ZZZ3 VAT1 PSMB5 SUN2 RPL12 CPSF6 SIN3B BAG2 NAT10 METAP1 ARG1 RIF1 WDR43 FUS RPL7L1 TAB2 MRPL28 ADNP2 TK1 DNAJC9 RBM25 SLC35E1 NOLC1 SKP1 RPS20 NTPCR KLF16 SFPQ KEAP1 ASH2L KIF23 SNRPD3 DNMT1 RPL24 TMCO1 PNO1 LMNB1 RPS29 RSF1 CIRBP HMGN3 DSC1 PPM1D PDCD11 NOP2 PPP1R9B HNRNPUL1 ORC5 ATP5MK ATP5PD VCP PBK PFN1 DYNC1H1 SLC25A3 CHCHD3 FAT1 HSPA5 MRPL44 LORICRIN TTF2 RPL35 PARP2 TRIM28 SNRPB2 SRRM2 CALD1 ARID1B LEMD2 PGAM5 PAICS CISD2 U2AF2 KRT18 RRP15 SRSF1 TRIM21 PSMC5 SQSTM1 HSP90AA1 ESF1 PSRC1 RPS3 HMGN2 GTPBP4 CMSS1 LMNB2 MMP3 H1-0 CTDSPL2 RPA2 COIL POLR2H SNRNP40 RUVBL1 MNT NOP56 DECR1 CHAMP1 DHX9 VCAN DTX3L ANLN GAR1 RPL10A CTSA MYO6 USP36 PARP9 HADHA SRSF7 PYCR1 PPIG ZNF787 TTN DDX23 TNIP1 CENPB MACROH2A1 NDUFB10 MRPS9 YY2 ALYREF HMGB3 HEATR1 ATP5F1C CHAF1A MTUS1 URB1 DDB1 MYH9 ANKRD17 KPLCE NAV1 CPT1A MRPL1 CAVIN1 JUND LGALS1 LAD1 NOP16 RAN NDUFB4 ATF1 SRSF2 ACADM MRPL58 HMGN5 UTP20 PTMA MBD1 SF3B5 ADAR GSTP1 SLC25A4 SNRPF RPL15 PES1 ZMYM3 ARHGEF2 PTGES3 CCT8 ZNF691 FXR2 CCDC86 SLIRP ASNS NOC2L PHF12 CKAP2 UTP3 BOP1 CCT5 C6orf132 LBR AFG2A PFKM ABCD3 BSG LAS1L TRIB1 NQO1 TMA16 FAF2 SLC25A5 SETDB1 SPTY2D1 MRPL48 RPL8 RPS26 KANSL3 SEPTIN7 MPHOSPH10 WDR75 PRPF19 SUCLG1 CEP131 HNRNPD NSD3 PHLDB1 RRP1B SMARCC2 PARP4 NOP14 MRPL43 MFAP1 CCDC59 THYN1 HNRNPH1 YEATS2 CCT7 DHX30 AFG3L2 FLNB NACC2 SRSF11 BRIX1 UQCRC2 CYC1 NUMA1 HSD17B12 ARL6IP4 HNRNPH3 H1-10 ELOC MYO1C EMD ZNF618 RPS11 UHRF2 RPL22L1 TANC1 ABCA13 TRIP12 PNKP RPS16 RNPS1 RBM28 POLR2B UTP18 FCF1 PEX11B MTREX SYNE2 CDC27 MED15 NDUFS5 DNAJB11 SEMG2 CDK1 RPL13A UTP11 EIF4ENIF1 MAK16 MAX NBR1 TCF25 ITPRID2 LUC7L3 RPL28 SF3B3 BAZ1B COPB1 PPL SRP14 CCSER2 TRA2B MBD3 NFIA RPL6 HCFC1 MCM7 TMA7 EPPK1 EEF2 MPHOSPH8 SUZ12 ARGLU1 SMC1A APRT PHC2 RAPH1 SF3B6 MSH3 ATP5F1B TPX2 PAK1IP1 GATAD2A RPS27A RER1 SAP130 ATRX NDUFS3 UBTF MTPAP ABCF2 BYSL MECP2 C1orf116 RCN2 KPNA2 EIF2S1 YBX3 DDX1 HSP90B1 AHCTF1 SNRPE ANXA1 SNRNP70 SMARCA4 NOP10 EZH2 ABLIM1 ZMYM4 CANX ELF2 CAT BAP1 PHGDH NCOA4 KRT6B LRWD1 NUP35 TROAP ZC3H11A SAP18 XRCC6 EED SRSF3 OGT S100A9 ALDH3A2 GAS2L3 RPLP0 PKP2 PHF21A PSMC1 GNL2 IGF2BP2 NSA2 HNRNPU SUB1 ERF RSRC2 NIPSNAP1 HSPB1 EIF5B SNRPD2 RACK1 TPI1 DDOST SERPINH1 PLIN4 RPS28 C19orf53 C5orf24 RPS6 DDX47 JMJD1C RAB10 NOP58 GDF15 GLIPR2 HSP90AB1 PFKP PCNA FOXK1 OCIAD2 CSTB CDCA7L DR1 UQCRQ CHMP2B CHD2 IDH3B HMGA1 GFPT1 SMC4 U2SURP RPL32 DSG2 ZNF629 RPL19 POLR2A POLR1E NOB1 SP1 DNAJA2 STT3B THOC2 RPS3A DDB2 SERPINB12 KRR1 PSMB2 MYBBP1A RCC1 DNTTIP2 THAP11 BCLAF1 RPL11 CKAP5 RO60 SLTM SPRR1B HMGB2 WDR82 MSH6 BAZ2A SFXN1 MTHFD1 TERF2 SRSF5 HMGN4 LRPPRC ZBTB20 PCLAF CENPV OAT CHD1 CCT2 RPS2 MRPL21 PLEC XPC EEF1A1 MAGEB2 ZNF280C LIG3 DDX10 DCD DDX27 FXR1 LMNA SSR3 SBSN TAF4B NHP2 MBD2 SF3B1 ATXN2L IST1 OSBPL8 NOL7 KRI1 DLGAP5 PRDM10 CMAS PNN RPLP1 CBX5 KDM1A SNRNP200 EIF2AK2 SAMHD1 MAFK ZNF148 SRRM1 DDX52 GFPT2 ZNF512B PSMD2 RCL1 CALML5 SYNCRIP BLMH XRN2 MRPS12 MAP4 HSPD1 NSUN4 PFKL TMEM33 IGLL5 ITGB4 DDX21 HMGN1 PKP1 NCOR2 FOSL1 KPRP PPIB DSG1 RPL30 WDR3 TAF4 HNRNPA3 MBIP MRPL49 NFRKB MAGOHB KPNB1 PSMB1 ABCE1 MAGED1 ATP5MG HNRNPA2B1 ZC2HC1A RBM34 IK COX6A1 MRPL10 EIF2S2 SSRP1 NFYC MRPL3 PPP1CA DIDO1 POLR1G MRPL9 SPTAN1 DDX18 WDR74 CEBPZ RPS12 NUCLEOLIN TEAD1 LARP4B RPF2 TERF2IP RBM8A WIPF3 MRPL14 NDUFA5 EWSR1 TMPO CSTA SLC2A1 MORF4L1 L3MBTL3 MARS1 AGPAT5 EIF3B DHCR24 MRTO4 NFATC2 SLC25A1 RPS15A ORC2 UBN2 TBL3 JUP SP3 BAZ1A KIF22 ERCC6L SMC3 EP400 DARS1 TFAM MYO1D WDR36 RPS27 GRN MAFF MRPL50 SRPRA ELF1 RFC2 KDM2A HSD17B4 SUPT16H HNRNPF NUDT21 DYNLL1 SF3A1 NPM3 RRP7A SHMT2 IMP3 PUM3 NDUFS6 TRIM25 TOP2B ZHX2 RPL23 CHAF1B C19orf47 TPP1 DSP

Column: 41467_2025_60857_MOESM5_ESM.xlsx-ORA_DMSO-gene_symbols_karyotype_independent_p62_interactors
Genes (5): NIPSNAP2 CD44 SQSTM1 TRIM21 ELOC

Column: 41467_2025_60857_MOESM5_ESM.xlsx-p62_interactors_OE_BafA1-HGNC_gene_name; 41467_2025_60857_MOESM5_ESM.xlsx-p62_interactors_OE_DMSO-HGNC_gene_name
Genes (430): NIPSNAP2 LMNB2 PAICS H2BC26 MAP4 RPL18A AP2M1 RBM28 NUMA1 CTNND1 HNRNPH1 EEF1D MRPS23 ERH RPS23 HSPA9 PDHX CCT6A EIF4G1 DYNC1H1 DSG2 ABCA13 RTCB RPS8 RAB13 UQCRC2 SLC25A1 KIF4A SLC25A6 PABPC1 SMCHD1 MCM4 PCBP1 SLTM PRDX2 RPS19 HADHB GAPDH ATP5MJ PSMC1 HNRNPA0 GANAB HSP90B1 RPS11 HSPD1 MYO1B TPM3 UBTF NONO SLAIN2 GTPBP4 KHSRP RPS13 ASNS PGAM5 RPL38 MRPS22 HSPA8 PYCR1 ALDH1A3 RPL36A AHNAK ACTB PCNA MCM3 GPI YBX1 LBR PRPF6 GART EIF5B DHX30 RPL26 RFC4 RPL10A RPL11 ACAT1 DEK DARS1 MYH14 LGALS1 IGL SLC25A3 TRIOBP SETD1A MATR3 RPL36 ACIN1 ARL6IP4 RPL13 NOP58 H2BC9 SAP18 MYH9 OGT DDX24 POLDIP3 SFXN1 RPL37A PHB1 TRAP1 SLC25A5 SQSTM1 MDC1 GATAD2A RPS9 H2AC14 RPL8 TCP1 HMGA2 DPY30 LDHA ATP5F1B RPS14 RPS24 RPL31 MYEF2 DOCK7 NDUFS7 RPL5 PNN HSP90AA1 KRT18 RPS25 TUBB2A TCOF1 RPL19 EP400 RPS6 BOP1 NOB1 GNL3 RUVBL1 LMNA PKM LUC7L3 MRPL14 ITPRID2 RPS18 XRN2 BRIX1 TMOD3 RPL7 API5 EEF1A2 RPL4 SRSF11 CCT5 ACTG1 RPL14 RSRC2 TUBA1B EDC4 RPL17 FTSJ3 FKBP2 MYO6 MYL6 TFAM SEPTIN10 CFL1 FLNA MRPL12 EIF3D AIMP1 HNRNPF HSPA1B ARGLU1 PSIP1 RPL9 RPS16 H1-4 MKI67 ATP5F1A EEF1B2 NFRKB CAD TUBA1C H4C1 NDUFB4 MCM7 CKAP4 KPRP KRT1 RPL23A RPS3 POP1 CCT2 RPN1 MYH10 RPL18 HNRNPC RPL28 GRN RPL12 GCN1 RPSA EBNA1BP2 RPL29 HSPB1 WIPF2 RPL34 EMSY SRSF3 ATP5PO BUB3 CHTF8 RPS20 HMGA1 CHCHD3 LARS1 PPIA CCT3 RPS15 NDUFS3 SEPTIN9 DDX17 EIF4A1 CLTC RPS5 RPS10 RPS3A EMD TSPAN14 RBMX MRPL45 MYL12A SSR3 KPLCE IMMT TMPO CPOX H1-2 MTHFD1 FEN1 LRPPRC C19orf53 TAF15 ACSL3 VARS1 RSL1D1 EIF3C TUFM NIPSNAP1 WASL PSMC4 ARG1 PUF60 EIF4G2 SYNCRIP EIF3I PARP1 ALYREF IMPDH2 RPL10 SAP130 RPL27 PFKP KHDRBS1 DDX5 VPS4A ALDH18A1 RPL24 SF3B2 EEF1G FARSB RPS7 EZR RAN LDHB PRRC2C UFL1 TUBB TIMM50 DDX3X TEAD1 MYO1C SERBP1 TOP1 LRRC59 RPL32 CCT4 DNAJC9 ZC3HAV1 RUVBL2 CHD4 RPS17 TUBB4B CAPZA1 PCK2 COX6C LIG3 UGDH EPRS1 PFKM MTHFD1L EIF4A3 EFTUD2 COPA CCT7 ALDOA PHGDH RPL15 CCT8 RPL23 XRCC6 KPNA2 RPL7A MCM5 FUBP3 RBM14 RPL13A RPL35 RPL21 HNRNPU RPLP0 H2BC5 NUCLEOLIN ATP5F1E RPS28 RBM33 NPM1 THRAP3 EEF2 FARSA ERLIN1 TUBB6 DDX47 KEAP1 LYAR FXR1 KIF5B RACK1 H1-0 NOLC1 RBM39 HSPA5 EIF3B ATAD3A UACA RPS15A FBL RPL3 RPS29 RPS26 SLIRP PHB2 SRSF5 RPS27 RPS4X RPL36AL RPS2 C1orf116 FASN TLN2 NDUFA7 PSMC2 KIFC1 KTN1 RPS12 NDUFA2 LUC7L2 SFPQ RPL22 PCBP2 CTCF DSC1 HNRNPK RPL30 MRPL11 CHAF1A TARDBP H3C15 DDX46 MYL1 ATP5MG H1-10 PLEC LIMA1 CAVIN1 SERPINH1 MBNL1 DDX21 PES1 HMGB2 NOP2 ATP5ME DHX9 PRDX1 SRRM2 UQCRQ RARS1 SNRNP200 RPS27A FAU DSP HSP90AB1 UTP18 ATP1A1 UBA52 RPL35A HIGD1A SRSF1 ADAR AKAP8L RRBP1 TPM4 LMNB1 TMEM160 SRP14 RPL6 RPL22L1 HCFC1 HDAC1 PKP3 ATP5F1C JUP DHX15 XRCC5 MCM6 MRPS21 DLAT EIF3A TRIM28 HNRNPM DSG1 RPL27A EEF1A1 PRKDC APRT

Column: 41467_2025_60857_MOESM5_ESM.xlsx-p62_interactors_OE_BafA1-Ensembl_gene_ids; 41467_2025_60857_MOESM5_ESM.xlsx-p62_interactors_OE_DMSO-Ensembl_gene_ids
Genes (337): RPS12 SLC25A6 SMCHD1 LYAR CPOX SFPQ ATP5MJ ATP5F1B NIPSNAP1 TFAM SLC25A1 DSC1 CCT3 CCT4 XRCC6 WIPF2 LDHA RPL27A EEF1G HSPA9 GNL3 CAPZA1 C1orf116 PSIP1 RPS2 ARG1 LMNB2 RPL10A HNRNPU PCK2 DLAT UACA MRPL11 EP400 LMNB1 SYNCRIP MKI67 LIG3 MTHFD1 RPS8 SERBP1 TPM4 RPL23 PKP3 BRIX1 SLAIN2 GCN1 HSP90B1 PRDX2 CTNND1 NOLC1 AHNAK SRRM2 CKAP4 RPS15 MRPL14 NUMA1 TMPO RFC4 RPSA TRIM28 DDX17 DSP HSPD1 PARP1 SLC25A3 FKBP2 RPL14 RPL8 SRP14 PGAM5 TEAD1 CCT5 DEK RPL12 TLN2 NDUFB4 EPRS1 ARL6IP4 RPS5 EFTUD2 AKAP8L RPS24 RPS28 PSMC1 GRN CHCHD3 RBM28 EDC4 MCM5 DSG2 HSPA5 KPNA2 SSR3 MYH10 HMGA2 ATP5ME H1-2 EIF4G2 RPS27A DNAJC9 ATP5F1A THRAP3 RPL18 RPL10 MYEF2 DDX5 SEPTIN10 FARSA MYH9 UBTF PFKM RPL23A TCP1 SRSF11 CHTF8 KPRP RPS16 RPL4 RPL6 RPL7 OGT RPL24 DDX47 SFXN1 RPL22 RPL13A RPL22L1 PSMC2 FEN1 LARS1 H2BC26 NFRKB DPY30 TMEM160 LMNA MCM4 RSRC2 FARSB CFL1 TRAP1 PHB1 ARGLU1 MAP4 XRN2 RPS6 SERPINH1 RPL11 ABCA13 TIMM50 RPN1 KEAP1 CCT2 RPL30 NIPSNAP2 HADHB RPL28 MCM6 LRPPRC ZC3HAV1 RPL37A APRT RPL38 RPL32 MYO6 ACIN1 NDUFA2 RPS7 RPL36 HSPB1 SRSF1 UTP18 CHAF1A PYCR1 H1-0 KRT1 UQCRQ HNRNPF MRPL12 MCM3 RSL1D1 SRSF3 HSP90AA1 LGALS1 HCFC1 BOP1 LBR GTPBP4 RTCB GPI TUFM NUCLEOLIN RUVBL2 POP1 RPS20 RPL36AL HNRNPK ITPRID2 DHX30 TUBB6 PCNA TSPAN14 EMSY KPLCE SF3B2 RPS26 RPL31 HNRNPH1 RPS29 PNN PDHX EIF5B ALDH1A3 RPL13 PHB2 RPL15 SAP130 ALDH18A1 GATAD2A EEF1A1 RPL35 BUB3 LUC7L3 PRKDC KHSRP KRT18 IMMT SAP18 PES1 FAU PLEC UGDH NDUFS7 NONO UFL1 MYL6 SLIRP SEPTIN2 DYNC1H1 DHX9 PRPF6 RPS11 RPL19 EEF1A2 RPL18A API5 RUVBL1 ALDOA PRRC2C C19orf53 RPLP0 NDUFS3 ERLIN1 LIMA1 SEPTIN9 COPA ADAR GANAB RPL34 MRPS22 DARS1 HNRNPM DDX46 SNRNP200 FASN WASL EBNA1BP2 DOCK7 EIF3D PHGDH RPS3 ATP5MG EEF1B2 ALYREF RPL5 NOP2 H1-10 RAN RARS1 MTHFD1L SLTM TCOF1 PRDX1 RPL29 MRPS23 RBM33 RPS23 ACAT1 EMD HNRNPA0 AIMP1 YBX1 CCT8 XRCC5 PFKP DHX15 RPL21 PAICS FTSJ3 LRRC59 MYO1C HMGB2 KTN1 ASNS UQCRC2 JUP ERH EIF3I RACK1 SQSTM1 TRIOBP POLDIP3 ACSL3 RPL35A RPL27 NOP58 ACTG1 RPS3A EIF3B LUC7L2 NPM1 CAD EIF3A MCM7 MYH14 COX6C RPS14 NOB1 CCT7 RPS19 HMGA1 CAVIN1 MRPL45 ATP5F1C RPS13 AP2M1 FLNA
